Source: Rummagene, which extracts columns of genes from supplementary tables. Genes are given as human symbols even where the study used another organism, and not in the table's order.

Genes (10): CCNB2, AURKB, MAD2L1, BIRC5, IL6, FOS, MMP9, CDC20, PLK1, AGT
Column: main.nxml--Gene
Caption: additional analysis (Fig. 1). Top 10 hub nodes in PPI network are listed in **Table 3**  Top 10 genes in protein–protein interaction networkIL6AGTAURKBPLK1BIRC5MMP9FOSCDC20CCNB2MAD2L1

Paper: PMC6197383
